Paper: PMC6209910
Gene lists read by software from the paper's tables and supplementary files (Rummagene). Names were converted to human gene symbols, whatever the organism studied; row order is not kept.

Column: cells-07-00160.nxml--Marker
Caption: cells (≈8 months of in vitro culture) was performed using fluorochrome-conjugated monoclonal antibodies (mAbs) (**Table 1**)  Immunophenotype of parental leukemia T-cells, xenograft cells, and the UP-ALL13 cell lineCD1aCD2sCD3CyCD3CD4CD8CD5CD7TCRαβTCRγδCD19HLA-DRCD16CD56CD11aCD11bCD11cCD13CD14CD15CD33CD34CD38CD44CD99
Genes (15): CD2, CD33, CD7, CD14, CD34, NCAM1, CD5, CD38, CD4, CD8A, CD19, FUT4, ANPEP, CD99, CD44
